Source: Rummagene, which extracts columns of genes from supplementary tables. Genes are given as human symbols even where the study used another organism, and not in the table's order.

Genes (7): TBP NKX2-1 LHX6 GSX2 FOXG1 TBR1 DLX2
Column: emss-72674.nxml--Gene
Caption: qPCR PrimersDLX2FOXG1GSX2LHX6NKX2-1TBPTBR1

Paper: PMC5540177
